Source: Rummagene, which extracts columns of genes from supplementary tables. Genes are given as human symbols even where the study used another organism, and not in the table's order.

Genes (5): APOA5, APOB, APOC3, APOE, LDLR
Column: 40795_2022_Article_592.nxml--Gene
Caption: would increase detection power for this particular study with relatively small participant numbers. Table **1**  SNPs used in this studyAPOA5APOBAPOC3APOELDLR

Paper: PMC9438272
